Gene lists read by software from the paper's tables and supplementary files (Rummagene). Names were converted to human gene symbols, whatever the organism studied; row order is not kept.

Genes (39): PCNX2, CDH26, CAMTA1, RCN3, ZNF331, AMD1, MPO, MAD1L1, WT1, PPM1L, HECTD4, FGF23, AGMAT, ASGR1, FANCE, ALDH1A2, ZC3H4, FGFBP3, DAG1, CCDC144A, SLC18A2, HOXA4, GPR6, ZNF710, SKAP2, HAO2, HNRNPU, TBC1D14, HVCN1, ABTB3, TDG, IL2RA, CALB1, CACNA2D3, ABCB4, ANAPC13, LARP4B, KDR, SLC39A11
Column: 41398_2022_2195_MOESM2_ESM.xlsx-Table_S8-Unnamed_4
Caption: effect regression model. There was no evidence of multicollinearity for PTE and PAE (Table S**6**)  Supplementary Tables

Genes (38): TBC1D14, MPO, FANCE, ABCB4, ALDH1A2, DAG1, MAD1L1, IL2RA, RCN3, ZNF331, SLC18A2, CAMTA1, AMD1, SKAP2, ANAPC13, FGFBP3, HOXA4, ZNF710, PCNX2, HAO2, ASGR1, PPM1L, HECTD4, SLC39A11, CALB1, HVCN1, HNRNPU, CACNA2D3, FGF23, TDG, CDH26, KDR, ZC3H4, LARP4B, GPR6, WT1, ABTB3, AGMAT
Column: 41398_2022_2195_MOESM2_ESM.xlsx-Table_S9-Unnamed_3
Caption: effect regression model. There was no evidence of multicollinearity for PTE and PAE (Table S**6**)  Supplementary Tables

Genes (36): SKAP2, FGFBP3, CAMTA1, GPR6, PCNX2, LARP4B, FGF23, ABCB4, ABTB3, ZC3H4, SLC18A2, HOXA4, TDG, DAG1, IL2RA, ALDH1A2, HVCN1, ZNF710, ANAPC13, CDH26, HECTD4, SLC39A11, KDR, MAD1L1, HAO2, CALB1, ASGR1, WT1, AMD1, AGMAT, PPM1L, FANCE, MPO, CACNA2D3, RCN3, HNRNPU
Column: 41398_2022_2195_MOESM2_ESM.xlsx-Table_S9b-Unnamed_3
Caption: effect regression model. There was no evidence of multicollinearity for PTE and PAE (Table S**6**)  Supplementary Tables

Paper: PMC9525659
